Source: Rummagene, which extracts columns of genes from supplementary tables. Genes are given as human symbols even where the study used another organism, and not in the table's order.

Genes (6): CNR1, FABP5, FAAH, GAPDH, FABP7, HMBS
Column: v1.xml-Table_1-Gene; v1.xml-Table_2-Gene

Paper: PMC5337133
